Paper: PMC9714242
Source: Rummagene, which extracts columns of genes from supplementary tables. Genes are given as human symbols even where the study used another organism, and not in the table's order.

Column: 12935_2022_2799_MOESM1_ESM.docx-1-Protein1
Caption: Human ORF clones were purchased from GenScript (https://www.genscript.com) for the Wnt pathway (Additional file **1**)  Additional file 1: Figure S1. Protein expression gels of full-length and fragments used for pull-down experiments. A) two fragments of APC were expressed with GST tag for 3 hours GST-APC1512-1761 and GST-APC2539-2772. Time zero indicates the start point for protein expression cells OD = 0.5-0.6, then followed by 3 hours of expression with IPTG. B) MBP-FOSL140-282 and MBP-JUN100-331 at time zero, followed by 3 hours of expression with IPTG. C) GST-APC938-1239 and GST-APC954-1203 at times zero followed by 3 hours expression with IPTG. D) MBP-TCF7152-359, MBP-TCF7FL, and MBP-FOSL1FL expression at time zero, followed by 3 hours expression with IPTG. The red arrow (→) points to target protein fragment expression, while (*) is the leaky expression of MBP seen in B, and D. Protein loading concentration 40-60 µg. Figure S2. Protein expression of SOX17 pull-down. Three fragments of SOX17 expressed with MBP tag for 3 hours SOX1788-247; SOX17216-415; SOX17FL; along with MBP tag alone (negative control for pull-down). Time zero indicates the start point for protein expression cells OD = 0.5-0.6, then followed by 3 hours expression with IPTG. The red arrow (→) points to target protein fragment expression, while (*) is the leaky expression of MBP. Protein loading concentration 40-60 µg. Figure S3. Pull-down of GST-APC1512-1761 containing the fourth 20R region, SAMP1, and SAMP2 repeats. GST-APC1512-1761 was tested against the following MBP tagged proteins: Lane 1: MBP alone (negative control), Lane 2: JUN100-331, Lane 3: FOSL140-282. All proteins expressed with MBP show a leaky expression of MBP as indicated by a red band 40.3 kDa and present in protein expression gels (Fig. S1BD). The signal of MBP alone in the samples (well 2-3) represents the binding of MBP protein to the amylose resin. Lane 3: sample GST-APC1512-1761 shows fragmentation represented in the gel by multiple bands below the expected target protein. Arrows point to the expected molecular weight of the target protein fragment (green signal GST; red signal MBP). Figure S4. Pull-down of the GST-APC1956-2232 which contain the sixth 20R region and SAMP3 repeat. GST-APC1956-2232 was tested against the following MBP tagged proteins: Lane 1: SOX1788-287, Lane 2: SOX17216-415, Lane 3: SOX17FL, and Lane 4: MBP alone (negative control). Lane 1 and 3: GST-APC1956-2232 shows fragmentation represented in the gel by multiple bands below the expected target protein. The arrows point to the expected molecular weight of the target protein fragment (green signal GST; red signal MBP). Figure S5. Pull-down of GST-APC954-1203 containing the 15R region. GST-APC954-1203 was tested against the following MBP tagged proteins: Lane 1: SOX17FL, Lane 2: SOX17216-415, and Lane 3: MBP alone (negative control). Lane 1 and 2: GST-APC954-1203 shows fragmentation represented in the gel by multiple bands below the [...]
Genes (20): APC AXIN1 AXIN2 CREBBP CTBP1 CTBP2 CTNNB1 DVL1 DVL2 DVL3 FZD1 SENP2 SOST TCF7 VANGL1 WIF1 WNT1 WNT3 WNT3A WNT7A

Column: 12935_2022_2799_MOESM1_ESM.docx-1-Protein2
Genes (19): APC AXIN1 AXIN2 CREBBP CSNK2A1 CTBP2 CTNNB1 DVL1 DVL2 DVL3 FZD1 LRP5 SOX17 WIF1 WNT1 WNT3 WNT3A WNT5A WNT7A

Column: 12935_2022_2799_MOESM1_ESM.docx-2-Protein
Genes (5): APC FOSL1 JUN SOX17 TCF7

Column: 12935_2022_Article_2799.nxml--Protein1
Caption: In this study, known nuclear transcription factors interactions between CTNNB**1**  List of nuclear protein interactions detected for APC and CTNNB1 using AVA-SeqAPCAXIN2CTBP1TBL1XR1CTNNB1CTBP2AXIN1JUNCREBBPSOX17CSNK1A1DVL2
Genes (12): APC AXIN1 AXIN2 CREBBP CTBP1 CTNNB1 DVL1 DVL2 DVL3 FOSL1 SOX17 TCF7

Column: 12935_2022_Article_2799.nxml--Protein2
Genes (12): APC AXIN1 AXIN2 CREBBP CSNK1A1 CTBP1 CTBP2 CTNNB1 DVL2 JUN SOX17 TBL1XR1
